Paper: PMC13755941
Gene lists read by software from the paper's tables and supplementary files (Rummagene). Names were converted to human gene symbols, whatever the organism studied; row order is not kept.

Column: mmc4.xlsx-S4-Unnamed_5; mmc4.xlsx-S5-Unnamed_5; mmc4.xlsx-S7-Unnamed_1; mmc4.xlsx-S9-Unnamed_1; mmc4.xlsx-S11-Table_S11_Cross-biobank_average_of_ancestry-stratified_rare_variant_carrier_frequencies_in_HCC_cases_and_cancer-free_controls; and 3 more
Genes (6): BRCA2, CHEK2, FANCA, BRIP1, MSH6, PMS2

Column: mmc4.xlsx-S10-Table_S10_Cross-biobank_average_of_carrier_frequencies_of_rare_variant_categories_in_ALL_HCC_cases_and_cancer-free_controls
Genes (5): PMS2, BRCA2, BRIP1, MSH6, FANCA
